Paper: PMC6358979
Source: Rummagene, which extracts columns of genes from supplementary tables. Genes are given as human symbols even where the study used another organism, and not in the table's order.

Column: pharmaceutics-11-00001.nxml--Formulation
Caption: for the N–H stretching vibration and P=O stretching were considerably shifted as shown in **Table 3**  Wavenumber of peaks for S=O asymmetric and symmetric stretching and N–H stretching vibration of CLC and P=O stretching of PC evaluated from CLC raw material powder, F5 (CLC + PC), F10 (CLC + PC + Neusilin® US2), and F11 (CLC + PC + Neusilin® US2 + CCS)CLCS=O (cm−1)CLC powderF5F10F11
Genes (11): ATP5PF, CCS, F10, F11, F12, F2, F3, F5, F7, F8, F9

Column: pharmaceutics-11-00001.nxml--Formulation_Code
Genes (7): ATP5PF, F10, F11, F12, F7, F8, F9
